Paper: PMC8584054
Gene lists read by software from the paper's tables and supplementary files (Rummagene). Names were converted to human gene symbols, whatever the organism studied; row order is not kept.

Column: ijms-22-11652.nxml--Research_Article
Genes (21): CFAP58, CPT1A, CST1, FAM107A, FOXA2, GPHA2, HDAC4, KCNJ11, LOXL2, LRRN2, OR4S1, PGM1, PHOSPHO1, SAMD12, SAP130, SEPTIN11, SLC1A5, SOCS3, SREBF1, SYNM, TXNIP
